Paper: PMC12634476
Source: Rummagene, which extracts columns of genes from supplementary tables. Genes are given as human symbols even where the study used another organism, and not in the table's order.

Column: JCSM-16-e70132-s001.pdf-0-MAPPED_GENE
Genes (7): ADCY2, SLCO1B1, ZNF676, CFAP44, RYR2, CKM, LILRB5

Column: JCSM-16-e70132-s001.pdf-1-Unnamed_6
Genes (6): PCSK9, ABCG2, CELSR2, LPA, APOE, LDLR
